Paper: PMC10869077
Gene lists read by software from the paper's tables and supplementary files (Rummagene). Names were converted to human gene symbols, whatever the organism studied; row order is not kept.

Column: medi-103-e36837.nxml-Table_4-Key_Targets
Genes (5): HMOX1, IL6, PTGS2, VCAM1, VEGFA

Column: medi-103-e36837-s001.xlsx-Sheet1-Unnamed_3; medi-103-e36837-s003.xlsx-Sheet1-S3_Total_234_targets_deduplication_screened_from_TCMSP
Genes (230): ABCA2, ACACA, ACHE, ACP3, ADCY2, ADH1C, ADRA1A, ADRA1B, ADRA1D, ADRA2A, ADRB1, ADRB2, AHR, AHSA1, AKR1B1, AKR1C3, AKT1, ALOX5, APP, AR, ATP5F1B, BAX, BCL2, BCL2L1, BIRC5, CA2, CALM3, CASP3, CASP7, CASP8, CASP9, CAV1, CCL2, CCNA2, CCNB1, CCND1, CD40LG, CD44, CDK1, CDK4, CDKN1A, CDKN2A, CHEK1, CHEK2, CHRM1, CHRM2, CHRM3, CHRM4, CHRM5, CHRNA2, CHRNA7, CHUK, CLDN4, COL1A1, COL3A1, CRP, CTRB1, CTSD, CXCL10, CXCL11, CXCL2, CXCL8, CYP1A1, CYP1A2, CYP1B1, CYP3A4, DCAF5, DIO1, DPEP1, DPP4, DRD1, DUOX2, E2F1, E2F2, EGF, EGFR, EIF6, ELK1, ERBB2, ERBB3, ESR1, ESR2, F10, F2, F3, F7, FASN, FOS, GABRA1, GABRA2, GABRA3, GABRA5, GJA1, GRIA2, GSK3B, GSTM1, GSTM2, GSTP1, HAS2, HERC5, HIF1A, HK2, HMOX1, HPSE, HSD3B1, HSD3B2, HSF1, HSP90AB1, HSPA5, HSPB1, HTR2A, HTR3A, ICAM1, IER3IP1, IFNG, IGF2, IGFBP3, IKBKB, IL10, IL1A, IL1B, IL2, IL4, IL6, INSR, IRF1, JUN, KCNH2, KCNMA1, KDR, KLF7, LTA4H, MAOA, MAOB, MAP2, MAPK1, MAPK14, MAPK8, MCL1, MDM2, MET, MGAM, MMP1, MMP13, MMP2, MMP3, MMP8, MMP9, MPO, MT-ND6, MYC, NCF1, NCOA1, NCOA2, NFE2L2, NFKBIA, NKX3-1, NOS2, NOS3, NPEPPS, NQO1, NR1I2, NR1I3, NR3C1, NR3C2, NUF2, ODC1, OLR1, OPRD1, OPRM1, PARP1, PCNA, PCOLCE, PDE3A, PGR, PIK3CG, PIM1, PKIA, PLAT, PLAU, PON1, POR, PPARA, PPARD, PPARG, PPP3CA, PRKACA, PRKCA, PRKCB, PRSS1, PSMD3, PTGER3, PTGES, PTGS1, PTGS2, PTPN1, PYGM, RAF1, RASA1, RASSF1, RB1, RELA, RHO, RUNX1T1, RUNX2, RXRA, RXRB, SCN5A, SELE, SERPINE1, SIRT1, SLC2A4, SLC6A2, SLC6A3, SLC6A4, SLPI, SOD1, SPP1, STAT1, TGFB1, THBD, TNF, TOP1, TOP2A, TP53, TYR, VCAM1, VEGFA, XDH, XIAP

Column: medi-103-e36837-s005.xlsx-Sheet1-S5_Total_920_Significant_change_DEGs_of_ICH_secondary_injury_selected_by_the_cutoff
Genes (828): A4GNT, AACS, ABCB10, ABCG1, ABHD13, ABHD17C, ABHD8, ACOT9, ACSL1, ACSL5, ACVR1, ACVR1C, ACVR2A, ADAM8, ADGRB2, ADGRB3, ADGRG3, ADGRL1, ADGRL4, ADM, ADNP, AFAP1, AGAP4, AGO2, AIRIM, AKAP12, ALAS2, ALDH8A1, ALOX5AP, AMPD3, ANGPT2, ANGPTL6, ANKRD50, ANO3, ANXA2, ANXA5, APCDD1, APOC1, AQP9, AREG, ARF4, ARHGAP18, ARHGDIB, ARHGEF25, ARK2C, ARNT2, ARPC2, ARSI, ART3, ARX, ASAP2, ASAP3, ASB15, ASB6, ASIC2, ASL, ASTE1, ATF4, ATOH7, ATP13A3, ATP1B2, AZGP1, B2M, B3GNT5, B4GALNT1, BACE2, BACH2, BAIAP3, BBS10, BCAT1, BCL10, BCL2A1, BCL7A, BCL7C, BDKRB2, BHLHE22, BHLHE40, BIRC3, BLVRB, BMPR1B, BNC1, BRI3BP, BRINP3, BTBD2, BTBD8, BZW1, C11orf96, C14orf132, C1orf35, C5AR1, C8orf34, CA2, CABLES2, CABP1, CACNA2D3, CACNB2, CADM1, CALHM1, CALN1, CAMK1G, CAMKV, CAPG, CASP4, CASQ2, CATSPER1, CAV1, CAV2, CBX7, CCDC177, CCKBR, CCL2, CCL20, CCL4, CCL5, CCL8, CCN1, CCN2, CCR7, CCRL2, CD163, CD247, CD274, CD3D, CD55, CD59, CD63, CD69, CD86, CDCP1, CDH13, CDH3, CDH5, CDH8, CDH9, CDHR2, CDHR3, CEBPB, CELF6, CELSR2, CEP126, CEP72, CFAP52, CFP, CHIC2, CHRDL1, CHRM1, CIART, CKMT2, CLEC1A, CLEC2B, CLEC5A, CLIC1, CLIC2, CLIC4, CLSTN1, CLSTN3, CMC1, CMTM2, CMTM7, CNN2, CNPY2, CNTN3, CNTNAP5, COL10A1, COL1A2, COL4A1, COL4A2, COL5A2, COL6A3, COLGALT2, CORO1C, CORO6, COX10, COXFA4L3, CPVL, CRB1, CRELD1, CRHBP, CRISPLD1, CRLF1, CRYAB, CSF3, CSPG5, CST7, CSTA, CTHRC1, CTSC, CTSD, CTSL, CTSS, CTXN1, CXCL1, CXCL12, CXCL16, CXCL2, CXCL3, CXCL5, CXCL6, CXCL8, CXCR2, CXCR4, CYB561, CYB5R2, CYP2A7, CYS1, CYSTM1, CYTIP, DAAM1, DACH1, DBF4, DCAF12L2, DCBLD1, DCSTAMP, DDIT3, DDIT4L, DDX60L, DEFB118, DFFB, DHRS13, DISP2, DNAJA4, DNAJB1, DNAJC6, DOC2A, DOCK2, DORIP1, DPY19L2, DPYD, DUSP5, ECHDC2, ECSCR, EFCAB7, EIF6, ELL2, EMG1, EMP1, EMP3, EMX2, ENTPD3, ENTREP1, EPB42, EPHB1, EPS8, ERBB4, ERCC4, EREG, ERF, ERO1A, ESM1, ETS1, FADD, FAM131B, FAM133A, FAM217B, FAM228A, FBL, FBP1, FCER1G, FCGR3B, FCN1, FEZF2, FGFBP2, FGL1, FGR, FIGN, FN1, FNDC9, FNIP1, FOSL1, FOXG1, FTL, FXYD5, FXYD6, FZD3, FZD7, G0S2, GADD45G, GATA3, GBE1, GBP3, GCC1, GCH1, GCNA, GDA, GFRA2, GK3, GLCE, GLIS1, GMFG, GNA13, GNG5, GNLY, GNS, GP6, GPBAR1, GPCPD1, GPHN, GPNMB, GPR160, GPR183, GPR65, GPR83, GPR84, GPR88, GPRC5A, GPX1, GRB14, GRIA2, GRIA3, GRIN3A, GRPEL1, GSTT2, GTSF1, GYPC, GZMB, GZMH, H4C8, HAS1, HBB, HBD, HBM, HCAR3, HCLS1, HCST, HEBP2, HIF1A, HLA-A, HLA-B, HLA-C, HLA-DPA1, HLA-DQB1, HLA-DRA, HLA-F, HMGA1, HMOX1, HPGDS, HPS5, HRH1, HSPA6, HSPB1, HTR1E, HYLS1, ICAM5, IER3, IFFO2, IFNGR1, IFRD1, IFT172, IFT70A, IGDCC4, IGFBP3, IL13RA1, IL18R1, IL18RAP, IL1R1, IL1R2, IL6, IL7R, INAVA, INHBA, INPP5F, INPP5J, INSM1, INSYN1, IP6K1, IRAK3, IRS1, IRS2, ISG20, ITGA10, ITGA5, ITGAM, ITGAX, ITK, ITPKA, KBTBD6, KBTBD7, KCNA5, KCNAB1, KCNB1, KCND2, KCNJ4, KCNK17, KCNMB2, KCNN2, KCNS1, KCNS2, KCNT2, KCTD4, KDM7A, KIAA0232, KIF18B, KIF19, KIRREL3, KLF4, KLHDC8B, KLHDC9, KLHL6, LAMC1, LAMP3, LAPTM5, LCLAT1, LCN12, LCP1, LDB2, LDHA, LGALS1, LGALS2, LHX2, LIF, LMCD1, LRIF1, LRP1B, LRRC20, LRRC4C, LRRC69, LRRC8B, LSP1, LY6H, LYZ, MACIR, MAD2L1, MAD2L2, MAFF, MAGEE2, MALT1, MAN1C1, MAN2B1, MAPRE1, MARCO, MAST3, MATCAP1, MBD5, MCAM, MCEMP1, MCUB, MEIG1, MELTF, MEPE, METRNL, MGAM, MICA, MICAL2, MICALL1, MLIP, MLKL, MMP3, MNMIP1, MPP1, MPPED1, MPZL2, MRC1, MS4A14, MS4A4A, MT1E, MT2A, MTCL1, MTERF2, MYCT1, MYL12A, MYO5C, MYOD1, MYPOP, MYZAP, NABP1, NANP, NBPF20, NCF2, NDP, NECTIN3, NEGR1, NEK5, NETO1, NEURL1B, NEURL4, NEUROD6, NF1, NFIL3, NFKBIA, NGFR, NGLY1, NINL, NKAIN3, NKG7, NLGN1, NLRP3, NNAT, NPL, NPTXR, NPW, NR1D2, NR3C2, NRXN3, NTN4, NUAK1, NUBPL, NWD2, OCA2, OCIAD2, ODC1, OLFM2, OLFML2B, OLFML3, OLR1, OR7D2, ORMDL2, OSBPL11, P4HB, PAMR1, PAPLN, PAQR5, PAX6, PBX2, PCDH10, PCDHB5, PCDHB9, PCF11, PCID2, PCOLCE2, PCP4L1, PCYOX1, PCYOX1L, PDCD4, PDLIM1, PDZD2, PDZD4, PDZK1IP1, PDZRN4, PELI1, PELI3, PF4, PFN1, PGGHG, PHYHIP, PIK3R1, PIRT, PKDCC, PLA1A, PLA2G7, PLAUR, PLCXD3, PLEK, PLEKHA6, PLIN2, PLP2, PMAIP1, PNOC, PNP, PODXL, PPBP, PPL, PPM1K, PPM1M, PPP1R13B, PPP1R15A, PPP1R1B, PPP2R1B, PRC1, PRDM16, PRDX4, PRG3, PRICKLE1, PRICKLE2, PRKACA, PROCR, PROK2, PRRT2, PRSS23, PRSS35, PSD3, PTCHD1, PTGS1, PTGS2, PTPN6, PTPRC, PTX3, PUS1, PWWP3B, R3HDM1, RAB27A, RAB33B, RAB3A, RAB42, RABGEF1, RABGGTB, RAC2, RAD9A, RAI14, RASGEF1B, RASGEF1C, RASSF3, RBM12B, REEP3, REL, RELN, REM2, RFWD3, RGS1, RGS16, RGS2, RHOBTB1, RHOBTB2, RHOH, RNF150, RNF43, RORB, RPGR, RPL11, RPL29, RPL35, RPL8, RPLP0, RPS17, RPS19, RPS21, RPS5, RPUSD2, RRAS, RRAS2, RTN4RL1, RUBCNL, RXFP1, RYR1, RYR2, S100A11, S100A12, S100A4, S100A9, S100P, SACK1D, SAMD13, SAMSN1, SART1, SASS6, SAT1, SATB1, SCIN, SEC22A, SEC24A, SELE, SERPINB2, SERPINB9, SERPINE1, SERTAD1, SERTM1, SESN1, SETBP1, SFT2D2, SFTPD, SGIP1, SGK1, SGMS1, SH2D5, SH3BGRL3, SHROOM3, SIDT1, SLA, SLC11A1, SLC12A8, SLC14A1, SLC16A10, SLC16A6, SLC1A3, SLC25A37, SLC25A39, SLC25A48, SLC26A4, SLC26A9, SLC2A3, SLC30A10, SLC30A3, SLC39A11, SLC6A1, SLC7A7, SLC8A2, SLC9A8, SLIT2, SLITRK1, SLITRK2, SLITRK5, SMAGP, SNAI2, SNRPB, SNRPD3, SORCS2, SOSTDC1, SOWAHA, SOX7, SOX9, SPATA2, SPDL1, SPDYE2, SPHK1, SPIN4, SPOCD1, SPON1, SPP1, SPRYD7, SQOR, SRGN, SSBP2, ST6GAL2, ST8SIA1, STC1, STIL, STK40, STMN1, STX4, STXBP5, STXBP5L, SUSD5, SUV39H1, SYAP1, SYT17, SYTL3, TAB1, TAC3, TAFA5, TAGAP, TAGLN2, TBC1D28, TCF15, TCIRG1, TEAD4, TENM1, TES, TESPA1, TEX19, TFPI, TFPI2, TGFB1I1, TGFBI, THBD, THBS1, TIMP1, TKTL1, TLCD4, TLR2, TLR5, TM4SF1, TM4SF18, TMEM132B, TMEM139, TMEM150C, TMEM170B, TMEM178A, TMEM250, TMEM266, TMEM38B, TMEM45A, TMEM71, TMIE, TNFAIP3, TNFAIP8, TNFRSF12A, TNFRSF1B, TOB1, TP53I3, TPM4, TREM1, TREM2, TRIM22, TRIM24, TRIM68, TRIP13, TSHZ1, TUBB6, TVP23A, TYMP, TYROBP, UBE2S, UHRF1, UNC13A, UNC5CL, UNC79, UPP1, USP20, VAMP8, VANGL2, VASN, VASP, VCAM1, VEGFA, VGLL3, VKORC1, VMO1, VMP1, VNN2, VRK1, VSTM2L, VWC2, WDR17, WWTR1, YPEL4, ZBBX, ZBED8, ZC3HC1, ZFAND2A, ZFP14, ZFP2, ZFR2, ZNF136, ZNF14, ZNF223, ZNF248, ZNF264, ZNF304, ZNF329, ZNF367, ZNF382, ZNF426, ZNF432, ZNF436, ZNF512B, ZNF519, ZNF540, ZNF607, ZNF623, ZNF658, ZNF667, ZNF703, ZNF713, ZNF764, ZNF813, ZNRF3, ZPR1, ZSCAN1, ZYG11B

Column: medi-103-e36837-s006.xlsx-Sheet1-S6_The_network_parameters_of_total_26_potental_targets_from_PPI
Genes (26): CAV1, CCL2, CHRM1, CTSD, CXCL2, CXCL8, GRIA2, HIF1A, HMOX1, HSPB1, IGFBP3, IL6, MMP3, NFKBIA, NR3C2, ODC1, OLR1, PRKACA, PTGS1, PTGS2, SELE, SERPINE1, SPP1, THBD, VCAM1, VEGFA

Column: medi-103-e36837-s007.xlsx-Sheet1-Unnamed_3
Genes (29): CA2, CAV1, CCL2, CHRM1, CTSD, CXCL2, CXCL8, EIF6, GRIA2, HIF1A, HMOX1, HSPB1, IGFBP3, IL6, MGAM, MMP3, NFKBIA, NR3C2, ODC1, OLR1, PRKACA, PTGS1, PTGS2, SELE, SERPINE1, SPP1, THBD, VCAM1, VEGFA
